Paper: PMC8714929
Source: Rummagene, which extracts columns of genes from supplementary tables. Genes are given as human symbols even where the study used another organism, and not in the table's order.

Column: DataSheet2.xlsx-GeneList-StromalSignature
Caption: Click here for additional data file
Genes (141): SPON2, AOC3, SH2D1A, TCF21, PCDH12, CD248, ZFPM2, HGF, RUNX1T1, PTGIS, DIO2, F13A1, CSF1R, CD200, FMO1, PLXDC1, ADAMTS5, DCN, LDB2, FASLG, APBB1IP, C3AR1, COMP, PIK3R5, ZNF423, ENPP2, SULF1, CCR1, FRZB, GIMAP5, PAPPA, IGSF6, ERG, CDH5, COL14A1, ENPEP, TNN, TLR7, ARHGAP28, PDE2A, ITGAM, TENM4, ITM2A, LUM, GREM1, MAF, OLFML1, EGFL6, LRRC32, ITGBL1, ZEB2, NOX4, C1QA, COL3A1, PLXNC1, CD14, C1QB, EMCN, DDR2, TFEC, PTGER3, CLEC7A, SIGLEC1, PDGFRB, CILP, SGCD, RASGRP3, SCUBE2, KCNJ8, LMOD1, ABCA6, HEPH, MS4A6A, MS4A4A, MMP3, EDIL3, ITIH3, FAP, PLPPR4, CXCL9, TNFSF4, ASPN, KDR, LRRC15, IGF1, FCGR2A, COL8A2, COL10A1, EDNRA, MSR1, ITIH5, VCAM1, ADAM12, CD163, PRKG1, SPON1, ADGRA2, ATP8B4, CD33, BTK, NME8, TLR2, VSIG4, SP140, FPR1, CD86, COL5A3, COL6A3, HDC, RGS4, WNT2, RARRES2, SERPING1, LY86, ECM2, COX7A1, CD93, SAMSN1, AIF1, IL1B, FCGR2B, CH25H, THBS2, RSAD2, SFRP4, CXCL14, OLFML2B, TRAT1, COL1A2, MFAP5, ISLR, FOXF1, FBLN2, BGN, COL15A1, ACTG2, CXCL12, CCN4, RAMP3, IL18R1, MXRA5

Column: DataSheet2.xlsx-GeneList-ImmuneSignature
Caption: Click here for additional data file
Genes (141): GZMK, NKG7, CD302, RHOG, CTSS, CD53, ITGA4, LYZ, LILRB2, CCDC69, ITGB2, FYB1, IL2RG, GIMAP4, GLRX, CYBB, CD74, HCLS1, HLA-E, GNLY, HLA-DRA, PTGER2, TPST2, SH2B3, LAIR1, CCL5, CCR7, GZMH, S100A8, PTPRCAP, BCL2A1, CD247, NCF2, FGL2, CSTA, LPXN, TPP1, GZMB, RAB27A, GBP2, SELL, CD2, IL32, FGR, S100A9, TAP1, IRF8, HLA-F, ADAM8, VNN2, LILRB1, IL18RAP, ADCY7, GMFG, ARHGAP15, KLRB1, RHOH, IKZF1, SLA, PTGER4, RNASE6, LST1, HLA-DPB1, FCER1G, CD27, LCP2, CD52, LTB, CASP1, PTPRE, NFKBIA, ZAP70, RABGAP1L, IL4R, IL7R, PVRIG, CORO1A, LCK, GMIP, TGFB1, HLA-B, TRAF3IP3, TYROBP, HLA-DMA, TCIRG1, NCF4, CD37, IL10RA, LY96, GPR65, SELPLG, TNFAIP3, PLEK, MAFB, P2RY14, IL2RB, IFI30, RAC2, VAV1, GBP1, CLEC2B, KLRK1, GIMAP6, LAPTM5, ALOX5AP, BIN2, PRF1, PSTPIP1, HCK, EVI2B, RGS1, ITK, FLI1, AOAH, CLEC4A, WIPF1, TNFRSF1B, ARHGDIB, SRGN, MFSD1, ARHGEF6, CD69, SAMHD1, RASSF2, CD48, CD300A, MSN, HLA-DPA1, LSP1, PTPRC, EMP3, CST7, LGALS9, MNDA, MICAL1, CD3D, ITGAL, MYO1F, HLA-G, DOCK2, NCKAP1L

Column: DataSheet4.xlsx-Sheet1-Differential_genes_of_VEC
Caption: Click here for additional data file
Genes (513): MICALL1, COX5B, HDAC7, IGFBP6, WASF2, FIBP, SVIP, NDUFB2, CELF4, TRAPPC3, LMAN2, ANAPC16, SPSB1, SPCS3, IGF1, PHPT1, BOLA2B, FAM177A1, TPST2, SOCS1, ITGB1BP1, STARD7, PGF, NQO2, CCND1, NSFL1C, SLCO4A1, SDF2L1, ZFHX3, LARP6, CRTAC1, NUTF2, CD47, UBE2F, CNDP2, C19orf53, NFE2L1, PPP1R14B, TTC1, BCAP31, TUBB, CTTN, DENND5A, NICOL1, PTP4A2, RAC1, UBE2M, TMEM147, SIPA1, RALBP1, ACVRL1, RPS2, VPS37B, MTPN, UGDH, ERLEC1, SSR1, STUB1, RFC1, ATP5ME, SDC4, LAMTOR1, ANGPTL2, PTGIS, GSN, IL11, LAMC2, KLF3, PET100, MT-ND4, HOMER3, TMEM167A, C1orf122, NDUFAB1, GNAI2, TRAM1, CP, CFL1, DNPEP, PTMA, FKBP1A, AK1, H2AZ2, CSNK1E, VTI1B, COX20, TAX1BP3, AOPEP, ARL6IP4, OLFM1, EIF5B, S100A3, ENG, SULF1, FXYD6, DYNC1I2, NDUFA3, HMG20B, WDR36, SSR3, POP7, MPHOSPH8, ATP5F1D, ZNF428, CDC42EP5, MTDH, VAMP5, PLEKHO1, FKBP2, EFHD2, MRPL34, MRPS34, KRT10, ELOB, AP2S1, VPS28, PSMA7, MPG, THBS1, NDUFAF8, PDGFB, BRI3, CNOT9, DPYSL2, TPM1, SYTL4, ROMO1, STING1, FNIP2, MAP2K2, APOL1, FAM174C, ISCU, DDX1, MCUB, MRPL41, SFT2D1, TMED10, ATP1B1, POLR2I, SLC39A1, ACTB, PDGFA, NUDC, NDUFAF3, MRPS18C, COA3, ESRRA, GLRX, EI24, NCBP2AS2, MMP14, TDG, TMBIM1, PSMD2, TMEM208, SLC39A14, RPS27L, TSHZ2, PHLDA2, MESD, EMP3, TPM4, PARK7, PRDX1, TBL1XR1, MAX, SELP, TMEM258, JTB, SLC6A6, RPLP0, CCDC124, PABPN1, TXNL4A, PMEPA1, ADCY4, SH3BGRL3, STOML2, PSMB6, PPP2R3C, HDGF, PRR13, COX8A, GADD45GIP1, GRAMD1A, GABARAPL2, CDK2AP1, NDUFB7, BASP1, BBLN, PDIA6, PURA, METTL9, RETREG2, PGP, TAPBP, NDUFB4, HSBP1, CMIP, RHOJ, AURKAIP1, DIXDC1, CAVIN3, UQCRQ, ARPC1B, LMO2, VAMP8, PEDS1, PEBP1, DUSP6, SSR2, ACTN1, PODXL, REXO4, CFB, EMP1, MRPS15, TLCD1, PNP, AIFM2, ADAMTS4, PRMT2, TMCO1, TRMT112, G0S2, ATP5MG, TMSB10, PPP3R1, RAB6A, MRPL57, NENF, RPS23, MARCKSL1, HDDC2, ECE1, UBALD2, MRPL20, NMT1, MCFD2, VWF, MT-ND1, CCNI, ALKBH5, ID4, WIPI2, LAMB3, POLR2J, FST, KDELR2, GLRX5, CBR1, MYLK, APEX1, CARHSP1, PTGES, INHBA, LYPLA1, CSTB, NUCB2, FGF18, CYP1B1, ISG20, PKIG, KNOP1, SEC62, OSBPL8, RNASEH2C, S100A11, TRADD, NDUFC1, PSMC1, CDK2AP2, MMP1, SRSF9, TMEM160, CHMP4B, DDX18, GAPDH, COL6A2, RAB5IF, UBE2I, HEBP2, C5orf24, PRDX5, NEDD8, RPN1, TUSC2, IMP3, MAT2A, B4GALT1, ATP5MC2, CSF2RB, PDLIM7, NDUFA8, STX7, SF3B5, IGFBP4, DRAP1, SSNA1, GBP4, ZNRF1, LBH, MLF2, MEA1, IGF2, IL33, HMOX1, CX3CL1, STARD10, TMEM50A, NHP2, LAGE3, GUK1, BRK1, SRM, C1orf56, LIF, OCIAD2, HINT1, SRP14, POLD4, SLC9B2, CKAP4, RPS19BP1, RAB31, TMED2, COXFA4L3, COX6B1, MYDGF, RPL41, CIAO2B, HEBP1, RNF181, SCAMP3, SMARCE1, CAVIN1, TAF10, C8orf33, MRPL14, GPX4, RTF1, MIF, UBE2S, PPDPF, NPTN, PIN1, PSMD14, CHPT1, VCAN, TNFSF10, LSM2, CD320, NHERF2, CDKN1A, MSN, SEC61B, PDCD5, EVA1B, COX16, MLEC, SNF8, TIMM8B, FAM107B, SNRNP27, SEC61A1, TLNRD1, SHC1, SET, PKM, CHMP2A, CTDNEP1, DNAJC15, ATP5PF, LSM10, MPZL1, CIB1, SZRD1, RABAC1, TMEM255B, ATP5MK, MZT2B, MRPL33, ABI3BP, P2RY6, TRIOBP, UQCR10, POLR2F, BRD7, SELENOM, MSC, ATP5F1E, TUSC1, SERPINE2, SEC61G, OST4, UQCRH, KGD4, CNPY2, COPS9, TEAD2, RPS5, MT-CO2, DNAJC1, ANAPC11, CISD1, LPAR5, PSMC5, NDUFAF2, TNFRSF1B, SELENOK, CTSB, RPL10A, PRRX1, INSIG1, FTH1, MRPL12, FAM89B, AP2M1, TMEM219, PDS5A, PPP1R18, PFDN1, TXNDC17, PTPRE, HMGB1, KCNK1, TMA16, NDUFA11, SNX3, ATOX1, DUSP5, RPL3, MRPL52, TIMM13, EIF5AL1, ARF3, NBL1, ADIPOR1, BAG1, CBX3, SELENOS, SUPT5H, IGFBP7, SPCS2, DAB2, RAB5B, MICOS10, CLMP, ARPC5L, CLDN5, UBE2Q1, RPL35, PI3, MPC2, HIGD2A, RBBP4, CLU, COXFA4, ITGB1, PRSS23, ARL4C, SSTR2, TMA7, NSA2, C12orf57, ANKRD11, PAFAH1B2, FKBP8, S100A6, WBP4, PA2G4, BANF1, ARPC2, GIMAP6, TAF11, EBNA1BP2, IGFBP5, SERPINE1, CD82, SLC35B1, H3-3A, MANF, UBL5, CCL5, DYNLL1, PITPNA, PFN1, ADAR, ADRM1, TMSB4X, DSTN, RPL12, SLIRP, PDXK, SOX4, MT-CO3, CALU, S100A16, NDUFS8, GTF2E2, CTDSP2, PGAM1, RWDD1, ARF6, COX14, TIMP2, YPEL3, PRELID1, CTHRC1, ARLN, MAPK3, TNFRSF11B

Column: DataSheet4.xlsx-Sheet2-Differential_genes_of_immune_cell
Caption: Click here for additional data file
Genes (654): MRPL57, MRPL23, AK2, MPC2, KCNK1, NUCLEOLIN, GPATCH4, LUM, CFH, SPATS2L, HNRNPAB, SLC39A14, ITM2B, NME1-NME2, EDF1, ADIRF, HNRNPDL, SERPINB6, FOXP1, RPL39, INO80B, WDR74, TM4SF1, SLC4A7, NAA20, FUNDC2, ARF4, PDCD5, ID1, MFGE8, CALD1, POLR2I, HDGF, HDDC2, AKR1C3, EVA1C, MRPS18C, DHX36, PDGFA, IGFBP7, SLC12A2, CISD1, CHPF, MT2A, RRBP1, APRT, TSHZ2, TMEM14C, CD59, SPCS1, NDUFA11, NQO2, ATP5MK, MANF, ECRG4, CP, SSRP1, PDLIM3, PLPP3, SNRPE, AIMP1, KCNMB1, PSMD14, POLR1F, CEBPD, CHMP4B, UGDH, RARRES2, TPBG, DYNC1I2, AXL, RWDD4, PTMA, STC1, RPL41, NDUFS5, EBNA1BP2, PRELP, CCT6A, C11orf96, TMX4, IGFBP3, TIMM44, NR4A2, YME1L1, RPL23A, DYNLL1, ZNF428, KDELR2, TUBA1B, LRRC8A, RPL10A, SNU13, C1orf122, CCT2, DCTPP1, IL11, MRPL17, PGAM1, PABPN1, TMCO1, AHI1, DNAJB9, SRPRB, RAB34, MIF, EIF2S2, PSMC3, COL14A1, LMAN1, FSAF1, TMSB10, PFKP, EMC4, IFT57, MRPL36, JTB, MESD, MDH2, HNRNPA1, ACSL4, UBL5, HAS1, GSN, LRPAP1, HSPE1, KDELR1, RPL7L1, EEF1E1, HEBP2, PPIB, MRPS15, EI24, BASP1, PHPT1, CCT3, RABAC1, MTDH, COX20, RPS21, CCDC80, RAB21, C7, PUM3, CREB3L2, NDRG1, ATP5F1D, ATP1B1, SERBP1, FN1, IL6, PFDN6, ANKH, C17orf58, ATP5PD, IGFBP6, EDIL3, LARP6, ARID5B, RWDD1, ASS1, NHP2, DDX1, MRPL41, UQCRH, MRPL27, FBLN1, EIF5AL1, CFAP298, STON1, ITGB1, PSMB5, COX7A1, TWIST1, CDK2AP2, ATP5MC3, CHMP2A, ESRRA, SLIRP, FAU, SGCB, CACYBP, MRPS26, MAP7D3, IGFBP4, KXD1, NDUFB1, COX6B1, KRT10, C19orf53, COPRS, MRTO4, RPL36A, IDH3A, PDIA6, LGMN, B4GALT1, SSBP1, TIMP1, NDUFB2, SRM, COX7A2, PSMB1, ZNF593, PI3, BAG2, PHB1, CTNNB1, TMED3, C8orf33, CMSS1, UBE2M, INO80C, PRDX1, WBP4, SF3B2, ALG3, PRDX6, MICOS13, PTGES, ADK, CD9, MYG1, RRP15, NDUFB7, PPP1R14C, LTBP4, CEBPB, SNRPB2, TIMM17A, NMT1, PTGES2, HDLBP, NDUFS3, SELENOS, RRP9, NDUFS8, TNFRSF11B, NUCB2, S100A16, EIF5B, BDKRB1, SSR4, GNG12, MRPL21, IMP3, PAPPA, IGF1, TIMP3, FKBP4, C1QBP, ATP5MC1, ARL4D, ID4, POLR2H, NUCKS1, CNBP, SSR3, MICOS10, PKM, RFK, MEDAG, CD55, AKR1B1, SYNC, METAP2, SEC61B, ADAMTS1, CD276, YAF2, CCND1, SERPINH1, SRSF9, MFAP4, TIMM8B, AIFM2, TIMM13, LMO4, RTF1, PTN, SRI, PDIA4, RPF1, UBE2S, C11orf24, TRAPPC4, SF3B5, RANBP1, LAMTOR5, SPRY1, GSTP1, SLC25A5, CLMP, TMEM147, BAG1, RSL1D1, SNRPG, PSMB2, NCKAP1, CCDC47, TUBB2A, GPX3, PTPRS, BMP2, NOP56, IL33, S100A6, APEX1, POLD2, MT1X, COMP, PSMC5, PGRMC2, CISD3, ZNF385D, NDUFAF2, UBE2G2, CHCHD2, ZNRD2, TENT5A, COX16, RAB2A, AVPI1, RPS5, POLR2F, LGALS3BP, PTS, NOP16, SSB, PTP4A1, NME1, SRP14, IGFBP5, CNPY2, GJA1, CXCL1, DNAJC3, HSP90B1, PDCD11, FGF2, WDR46, COX5B, TXNDC17, COA4, MLLT11, TMED9, RPL26L1, C1orf56, NDUFB10, PCOLCE, SIKE1, DKC1, EIF3J, RPS25, TMX2, PSMD8, MNAT1, PRDX2, RNASEH2C, NDUFA13, NUDC, ST13, CAMK2N1, IFI27, SSR2, MRPL12, DSTN, ATP5F1B, ELOB, SELENOM, FAT1, FRG1, EPDR1, UQCRQ, FIS1, NDUFB9, RPS15, LRRC59, ALDOA, MAGEH1, COTL1, PSMA7, SET, AURKAIP1, FST, RPL18, NDUFC1, RPL22L1, POP7, RPL7A, FHL2, ADAMTS4, YBX1, TAF9, CST3, RARRES1, CCDC124, ODC1, TMED2, EPAS1, CHPT1, TMED5, HSPH1, NDUFB6, TBCA, FXYD6, SDC4, PDLIM4, PHLDA2, JAGN1, CAVIN1, DDX18, SURF6, PDGFRA, CRELD2, NDUFAB1, MRFAP1, NUS1, DNPEP, FMOD, HINT1, NDUFC2, RPLP0, MRPS12, RPS8, CALU, PEBP1, CFAP97, NSA2, SF3B6, COL6A2, PHF14, GTF2A2, DRAP1, EID1, CRTAC1, OSTC, MMP2, AKR1C1, TCEAL9, SEC61G, MIA, TCEAL3, HSP90AB1, NCOA7, TOMM5, PRKDC, ERH, FGFR1, TUSC1, HSPA5, SERPING1, SNRPF, EMILIN1, FKBP2, LSM12, RPL17, EIF5A, GAPDH, CCT7, NAA10, NOVA1, KLF9, DCN, SMIM7, NXT1, C1R, MMP3, CBR1, CREB5, PLA2G2A, RPS19BP1, RPF2, NDUFAF3, IMP4, CFAP36, GSK3A, CBX6, CAVIN3, SOX4, YBX3, TNFRSF12A, RPL8, RRAGA, MORF4L2, SNRPD1, RAN, SERPINF1, C5orf24, AOPEP, ADRM1, VASN, PDPN, CTH, TXNL4A, SELENOK, CTTN, TUFM, GLIS3, S100A13, NENF, RPS7, DDX21, MZT2B, PSMB6, MSI2, KIAA0040, NBL1, POMP, CAV1, RPL35, LDHA, BTG3, BGN, HMGB1, PRELID1, TRMT112, ROMO1, THBS2, EIF3B, STUB1, WIPI1, RBPJ, C12orf57, DNAJB11, LIF, MT1E, CTDNEP1, PRRX1, ABCF1, CDK5RAP2, REXO2, PRMT1, MAP1B, SPARCL1, APOE, RASSF8, CXCL6, DPT, ARPC5L, PA2G4, SERPINE2, RPS26, INHBA, CYGB, RBIS, COX7B, TMA16, MMP1, COX6C, C1S, COXFA4, NEDD8, SERP1, RPL35A, HSD17B10, LAPTM4A, BOLA2B, BPNT2, MYDGF, CDK4, ATP1B3, PSME2, RACK1, CDV3, SOD3, MRAP, SVIP, AKR1C2, RPL37A, CKAP4, RCN3, EIF1AX, PARK7, STOML2, NIFK, NTMT1, MLF2, ZPR1, CCT5, TMEM208, NOL7, GNL3, FAM3C, RNF24, NDUFS6, TMED1, LTBP1, HSPA8, MGP, MLEC, CD82, EIF3K, PRSS23, PTGDS, SH3BGRL3, CDH11, WDR43, MRPL52, PHB2, GOSR2, FAM204A, FKBP14, PPP1R14B, SDF2L1, SEC62, CDC42EP5, ENO1, NPM3, ATP5ME, DAD1, PLEKHA3, TPI1, SURF4, ATP5PF, PLAT, GNG11, CBR3, ISOC2, RPN2, CDIPT, CLU, GEM, TIMM10, LARS1, TOR1AIP2, TAF10, COL6A1, TFPI2, HSPD1, SFRP1, SPCS2, PYURF, AEBP1, PSMC1, MRPL20, TMEM258, RBMX, HAPLN1, MTLN, GADD45GIP1, IKBIP, ERLEC1, DKK3, MRPL51, H3-3B, CEBPZ, ARL3, SFRP4, KGD4, MRPS21, FAM174C, CCDC50, MCFD2

Column: DataSheet4.xlsx-Sheet3-Differential_genes_of_VIC
Caption: Click here for additional data file
Genes (250): CAVIN3, HMOX1, TAF10, TMCO1, HSPA5, NOL7, BDKRB1, TOMM7, HINT1, TMEM208, COXFA4, TPI1, NDUFS8, AHI1, CXCL6, SURF4, NDUFB7, PRDX1, PKM, SPCS2, UBL5, BASP1, PEBP1, TXNDC17, CISD1, ISG20, NDUFAB1, HSD17B10, INHBA, HLA-B, PHLDA2, ATP5PD, CALD1, MT-ND1, PDGFA, TMED2, GAPDH, SRSF9, EBNA1BP2, S100A16, MRPL12, SNF8, HSPA8, ZNF593, COX16, SLIRP, STUB1, EI24, NQO2, ATP5ME, IGFBP6, COX6C, PPP1R14B, TRMT112, SSR1, FAU, NENF, CHCHD2, MLF2, LSM2, OST4, MRPL17, TXNL4A, CBX3, CDK2AP2, ATP6V0B, FXYD5, MRPL20, PDIA6, ST6GALNAC4, PTMA, PRSS23, CD82, KRT10, NAA10, MRPS18C, SNRPD2, TMA7, PSMA7, PRELID1, PSMC5, HEBP2, TXN, TMEM147, ATP5F1D, UBE2M, COX5B, NDUFA12, RPS29, NBL1, CD9, RPS21, JTB, POP7, NME1, MRPL57, CALR, CHMP2A, COMP, SSR4, TNFRSF11B, APRT, MYDGF, CCND1, SPCS3, ATP5MC3, FAM174C, CNPY2, COPE, GADD45GIP1, RWDD1, AURKAIP1, PGAM1, TMED9, POLR2F, ROMO1, EIF5A, MIA, DDX18, STOML2, SELENOS, MT-CYB, TALDO1, FKBP2, GSTP1, CBR1, DNAJB11, SLC35B1, MANF, PDIA4, NDUFB10, COX7A2, APEX1, COX6B1, HAS1, RANBP1, ATP5MK, TUBB, RPL39, RABAC1, ELOB, MESD, ATP5MC1, CEMIP, UGDH, SH3BGRL3, NDUFC2, PARK7, TUBA1B, C19orf53, CEBPB, NDUFB6, ENO1, EIF3J, DRAP1, AKR1B1, IL11, SEC61B, HMGB1, MPC2, CRTAC1, SRM, NDUFAF2, ESRRA, ATP5F1E, MIF, SRP14, PPP1R14C, DSTN, MT1E, C8orf33, OSTC, TOMM40, RPL12, NDUFAF3, IGFBP4, DYNLL1, IMP3, MTDH, ISOC2, PA2G4, TMA16, COPRS, SEC62, NMT1, RNASEH2C, G0S2, MMP1, SSR3, BCAP31, LUM, NDUFA1, CRELD2, LAMTOR1, C12orf57, SF3B5, RPS7, DDX1, STC1, SSR2, PHB1, MICOS10, C1QBP, MLEC, RPS19BP1, RPL35, EIF5B, TMEM258, SFRP1, BRI3, ATP5MC2, UQCRQ, RPL41, NEDD8, POLR2I, DNAJC3, CXCL1, SERP1, IGFBP7, ANAPC11, RPL8, ALDOA, CCL20, MZT2B, CLMP, CIB1, AKR1C3, ERLEC1, ARPC2, RPS5, KDELR2, CFL1, GNG11, SRPRB, AOPEP, MRPL52, COTL1, NDUFC1, ATP5PF, NHP2, C5orf24, SDF2L1, NSA2, IMP4, AP2S1, CDK5RAP2, BRK1, KRTCAP2, PSMD8, RPL17

Column: DataSheet4.xlsx-Sheet4-Differential_genes_of_tissue
Caption: Click here for additional data file
Genes (664): CCL8, KBTBD8, BTC, LRFN5, FGFBP2, MMRN1, ADGRD1, ADAP2, CD74, CXCL8, HBD, CCL5, COL11A1, PABPC4L, IGLL5, ADORA3, CGNL1, NPL, FCGR2C, CD93, GRB14, NCF4, GPR160, CD300A, SAMD5, KMO, MFAP5, HACD4, C6, FAM20A, APCDD1, CHAD, COLGALT2, LPXN, CDH19, SMCO4, WASF3, TNFSF11, ZNF713, SAMSN1, NSG1, MAMDC2, SOX9, LILRB2, ST6GALNAC1, CHST1, HCLS1, CYSLTR1, CALHM6, FAM162B, MS4A7, SNX10, DOCK8, SYT17, GALNT6, PPP1R1B, GSTM5, ST8SIA4, C5orf46, NINL, HPSE, CRHBP, OTC, NELL2, PNMA8A, HLA-DPA1, ITGA4, JCHAIN, LCP2, PTHLH, LAT2, GPR84, LYZ, CLEC4G, CD69, FAM43B, LAX1, TNFRSF17, ALDH3A1, RAB38, HMOX1, TLCD4, CD52, GSKIP, FZD10, FCER1A, CKAP2, KIRREL3, FCGR3B, ITGAL, WIF1, GAPT, BIN2, CD38, MYOC, CD3D, CCL23, FCER1G, CCL7, CYB5R4, KYNU, RUNDC3B, TSPAN8, CADM2, GREM1, FCGR2B, ITK, NABP1, VLDLR, RAC2, VSIG4, LAIR1, IL21R, C1QA, ANGPTL1, NAALAD2, GPR88, TIMD4, LRATD2, BMPER, VANGL2, IGFBP2, SLC6A4, KLRB1, CCL18, RASGRP1, ATP8A1, TYROBP, HS3ST2, TRHDE, PLEKHA6, TMEM255A, C1QB, CLEC2B, MS4A6A, CD53, DDIT4L, CXCL16, PLIN1, ALCAM, INPP4B, NOG, OLFML2A, IFI30, RCSD1, CLEC10A, LTBP4, RUNX3, SLC16A10, IL7, TMEM132C, THSD4, MGAT4A, FCGR3A, MMP12, PDZRN4, CD37, FRMD3, LY86, GPRIN3, MYO1F, PLXDC1, ABCA8, CMA1, PKIB, FCGR1A, FCN1, RGS18, RSPO3, EDNRA, PIRT, HLA-DRB1, NOVA1, CCR7, GAS7, OLR1, COL6A6, CD1D, NDNF, KLRC1, TMEM100, PRND, RNASE6, LCP1, DENND2A, F5, CD33, PI15, ANGPTL7, LEPR, CPEB1, PLN, CILP, MYO5C, ZNF711, KIT, CEMIP, HSD17B6, HS3ST1, DKK2, GPM6A, SMTNL2, IL6, IGH, SCN7A, S100A8, CORO2B, PLLP, CORO1A, IRAG1, CD247, SLAMF7, ARHGAP18, ACP5, GALNT3, LAMP3, IL10RA, CTHRC1, PDE3B, MNDA, MEOX1, SLC39A8, NDP, CD48, FGFR3, CD36, MS4A4A, ZNRF3, VNN1, CSTA, AKAP19, CCL4, FRRS1L, IRF8, S100A9, HPR, DOCK10, TRAF3IP3, CCL19, ACADL, C5AR1, CA3, PI3, CD84, PLPP3, ENPP2, SLAIN1, ANK2, CXCR4, AQP9, SASH3, SLPI, PALM3, ITGB2, GPSM3, CCL14, P2RY8, PLCE1, CCR1, PVRIG, MAPK13, DOCK2, IL17RD, HOPX, SPOCK3, FRMD5, PCDHB5, IGSF3, LST1, TIGAR, KIF21A, LILRB1, CCL21, VEGFD, STAT4, CA12, TFEC, WNK3, NTRK2, FPR1, IGSF11, C1QC, CR1, SLAMF8, MASP1, TRAT1, TSPAN13, SPAG4, MAB21L1, ADGRF5, FGF9, MYRIP, ADAMTS19, VAT1L, PPP1R14A, ANXA3, GPR65, CD79A, GFAP, AIM2, GLCCI1, SLC38A6, TCEAL2, KLHL6, EOMES, CLEC4A, SALL3, NDRG4, FKBP11, FREM1, TM4SF18, FABP5, SDC1, MN1, FMO3, CYTIP, GPR18, MMP7, HPD, ANGPT2, CLEC7A, TPSAB1, PTGFR, APBB1IP, GBP5, LAPTM5, CXCL9, PLVAP, LY96, CST7, CLSTN2, SAMD3, MUSTN1, TMEM119, ITLN1, ATP6V0B, HYAL1, ADGRE2, KRT14, PTP4A3, GPR183, CTSC, SCARA5, CCL11, FBP1, SH3RF2, PTPRB, PRKAR2B, COXFA4L2, HBB, PODXL, EMILIN3, HBA1, DENND2D, SHC4, ADAMDEC1, MZB1, ESM1, SMOC2, PTPRC, FCGR2A, HTRA3, SPP1, HLA-DRA, GJB2, RELN, LRRC15, PIM2, CARD16, HLF, TMEM163, CLEC3B, RGS1, GZMB, CTSS, SERPINA1, SUGCT, SYTL1, PDZRN3, WFDC1, ITGA9, PAX7, SALL1, LAMC3, HLA-DQA1, TMEM200A, CLEC1A, GMFG, GZMH, TNFRSF11B, NFIA, FCMR, ADRB1, SYBU, CD8A, FGF7, GALNT16, TDO2, PRIMA1, TSHZ2, SCG2, GATA4, PIK3CG, COL4A3, PLP1, MAL, FPR3, TNFSF15, CD300LF, RGS13, ADCYAP1, IL18, KRT18, ZC3H12D, PCDHGA4, PLA2G7, THBS4, GLIS1, TPSB2, PAMR1, RPS6KA1, COL4A4, TNFRSF11A, SCARA3, SLA, CHI3L1, GPR171, TARP, CYRIB, PILRA, FRAS1, APOC1, COXFA4L3, ATF3, DHRS13, CD163, CSF1R, SOX8, MAOA, CHODL, ADAMTS15, WNT2, MPPED2, MPEG1, CCL3, RNASE2, CXCL10, STMN2, IL1R2, MAPT, CLEC5A, ITIH5, CASP1, CTSE, TLR8, HLA-DOB, C1orf162, CPAMD8, EVI2B, IL7R, C12orf75, CENPK, DOK3, COL10A1, SRGN, PLAU, CBLN1, IGSF21, ID1, RASSF6, GATA5, C14orf132, FYB1, STAP1, ITGAX, BANK1, BGLAP, F3, CCR2, NPNT, VAMP8, ACTG2, PLEK, PRICKLE1, IGK, HLA-DMB, C3AR1, AMPD1, DNASE1L3, CHIT1, THEMIS2, CIAO2A, TIPE2, ADAMTS5, LCK, ADRA2A, AIF1, PNOC, HPGD, NSF, MYO10, ACVR1C, CXCL13, ATP1A2, SUCNR1, CXCL1, CETP, VMO1, ACTC1, PLAC8, CADM3, PWWP3B, S100A12, BLNK, COL9A3, HCK, C16orf54, DCLK1, ADTRP, CERS1, ITIH3, OSCAR, APELA, SACK1D, SOX7, CXCL3, TREM1, ADAM28, LSAMP, VNN2, MRC1, MS4A1, STC1, IBSP, JAML, CD180, BCL2A1, CD72, MSR1, CFAP263, MCTP1, CD2, MMP13, TF, STK17B, ADIPOQ, GPRASP1, KLRF1, COL4A5, MMP9, ENPEP, ABLIM1, HLA-DQB1, CKS2, PDK1, ZDHHC11, ARHGAP30, RBP1, NANOS1, IL2RG, KCNK17, SLC16A6, DHRS9, PLAUR, THEMIS, IL18RAP, BEX1, TMEM108, PLCH1, EYA1, IRAG2, CPA3, EPB41L4B, TUBAL3, PXDNL, FOLR2, ADGRL4, XKR4, PRDM1, MMP1, PTPN20, CD28, ADGRG2, IL2RB, F13A1, IGSF6, RUBCNL, ARHGAP9, ALPK2, CADM1, PPBP, PCDHB15, GZMK, SLC2A5, ARHGAP15, TNFAIP8, CLDN11, RGCC, MEIS2, CD209, CPVL, SEL1L3, DCSTAMP, TNFSF8, IL1RN, TUBB2B, SYK, GPR83, PIK3AP1, IGSF10, PURG, PKHD1L1, IL17D, DPP4, STEAP1, VCAM1, TNFRSF19, ALOX5, CAPG, NCF2, ALOX5AP, EVI2A, NTN1, BRINP3, LILRB4, SLC6A1, MAP3K7CL, VWF, F10, HTRA4, NLRC4, CHRDL1, HCST, UST, PTPRR, PKP2, GZMA, LEP, CRTAM, AMPD3, PTPN22, RRM2, CTSG, CTTNBP2, RNF128, GPR34, BTK, TREM2, CD27, TLR2, FAM110B, CEP126, FCRL5, CD86, CCR5, CHST9, CHL1, NKG7, RHOH, OSR1, HLA-DMA, XCL1, CXCL5, FAM107A
